Paper: PMC12794571
Source: Rummagene, which extracts columns of genes from supplementary tables. Genes are given as human symbols even where the study used another organism, and not in the table's order.

Column: main.nxml-Table_1-Gene_target
Genes (16): CALR, TRAF3, STAT1, IL6, ATF6, EIF2AK3, IL10, HSPA5, PPP1R15A, BCL2, GAPDH, HSP90B1, DDIT3, ATF4, XBP1, ERN1
